Paper: PMC5739609
Gene lists read by software from the paper's tables and supplementary files (Rummagene). Names were converted to human gene symbols, whatever the organism studied; row order is not kept.

Column: oncotarget-08-104913.nxml--Official_Symbol
Caption: The 2**1**  List of differentially regulated genes In the primary tumor of OSCC patients with and without lymph node involvementDifferentially expressed genes that increase in the primary tumor of patients with OSCC with lymph node involvementCHRNA1MYLPFERV3-1ERAP2SNHG1ENO3MURCCKMT2LMOD3CHI3L2STAC3SERPINA3CMYA5LRATSMPXMYBPC2TNNC1MYOTNEBDifferentially expressed genes that decrease in the primary tumor of patients with OSCC with lymph node involvementKRT17ENTPD3SLC2A1NQO1ALDH3A1SOX2PPP2R2CNLGN4XSERPINB11IGFBP2DSC2DAPL1PTHLHSLC7A11GJB6LOC344887SLC7A8EPGNADH7SPINK6MMP10NEFL
Genes (39): ADH7, ALDH3A1, CAVIN4, CHI3L2, CHRNA1, CKMT2, CMYA5, DAPL1, DSC2, ENO3, ENTPD3, EPGN, ERAP2, ERV3-1, GJB6, IGFBP2, KRT17, LMOD3, LRAT, MMP10, MYBPC2, MYL11, MYOT, NEB, NEFL, NLGN4X, NQO1, PPP2R2C, PTHLH, SERPINA3, SERPINB11, SLC2A1, SLC7A11, SLC7A8, SMPX, SOX2, SPINK6, STAC3, TNNC1
